Paper: PMC4791262
Gene lists read by software from the paper's tables and supplementary files (Rummagene). Names were converted to human gene symbols, whatever the organism studied; row order is not kept.

Column: oncotarget-06-43731-s002.xlsx-Table_S1-Gene
Caption: Detailed frequency of mutations and amino acid changes in 60 samples are described in **Table S2**
Genes (46): MLH1, KRAS, EGFR, KIT, FGFR2, FLT3, MET, CDH1, NPM1, STK11, JAK2, SMARCB1, TP53, SMO, IDH1, MPL, ABL1, NRAS, JAK3, KDR, CTNNB1, PDGFRA, VHL, CDKN2A, APC, SMAD4, AKT1, FGFR1, RB1, ALK, ATM, PTPN11, PIK3CA, FBXW7, RET, HRAS, ERBB4, NOTCH1, PTEN, GNAS, BRAF, HNF1A, ERBB2, FGFR3, SRC, CSF1R

Column: oncotarget-06-43731-s002.xlsx-Table_S2-Unnamed_5
Caption: Detailed frequency of mutations and amino acid changes in 60 samples are described in **Table S2**
Genes (18): SMAD4, STK11, MET, KRAS, RET, APC, TP53, PIK3CA, KIT, MLH1, ALK, GNAQ, KDR, RB1, VHL, PDGFRA, PTEN, ATM
